Paper: PMC7982920
Gene lists read by software from the paper's tables and supplementary files (Rummagene). Names were converted to human gene symbols, whatever the organism studied; row order is not kept.

Column: neurintsurg-2020-016118.nxml--Protein_panel
Caption: **Table 2**  Impact of stroke severity on difference in protein expression between intracranial and systemic bloodNPXi-NPXsCardiometabolicFAPPLTPFETUBUMODFCN2SOD1InflammatoryCCL19CCL20FGF21TGFαCCL23AXIN1
Genes (11): FETUB, FGF21, CCL20, CCL23, AXIN1, FCN2, PLTP, FAP, CCL19, SOD1, UMOD
